Source: Rummagene, which extracts columns of genes from supplementary tables. Genes are given as human symbols even where the study used another organism, and not in the table's order.

Genes (117): ADAR, AHNAK2, APOL1, APOL6, AREG, B2M, BCL2A1, BIVM-ERCC5, C1R, C1S, C3, CCL20, CDH1, CFB, CFH, CMPK2, COL1A1, CP, CXCL1, CXCL2, CXCL3, CXCL5, CXCL8, DDX60, DDX60L, DKK1, DTX3L, EDN1, EEIG1, EHF, EIF2AK2, ESF1, FGA, FGG, FILIP1, GBP3, HELZ2, HERC5, HERC6, HIF1A, HSP90B1, IFI16, IFI27, IFI35, IFI44, IFI6, IFIH1, IFIT1, IFIT2, IFIT3, IFIT5, IFITM1, IFITM3, IRF7, IRF9, ISG15, KLHL21, KRT4, KTN1, KYNU, LAP3, LGALS3BP, MAP3K14, MMD, MX1, NCOA7, NECAB2, NEU1, NPIPB5, NPTX1, NT5DC2, NUCB2, NUPR1, OAS1, OAS2, OAS3, OASL, OSGIN1, PARP10, PARP12, PARP14, PARP9, PDK4, PHF11, PLA2G4A, PLSCR1, PNPT1, PSIP1, PTGS2, PTPN12, PTPRE, RAP1GAP, REC8, RIGI, SAMD9, SAMD9L, SAMHD1, SAT1, SHFL, SNAP25, SP100, SP110, SQSTM1, STAT1, STAT2, STEAP1, SYNE1, TCIM, TDRD7, TRIM14, TRIM25, TRIM34, TYMP, UAP1L1, UBE2L6, USP18, WDR81
Column: 41598_2021_91625_MOESM2_ESM.xlsx-Table_S1-GeneName
Caption: gene lists for each of these signatures can be found in the supplement (Tables **S1**)  Supplementary Information 2

Genes (120): AADAC, ACE2, ACKR4, ADAM8, ADH4, ADH6, ADM, ALDOC, ANKRD37, ANXA13, ARC, ARG2, BHLHE40, BNIP3L, CA9, CCN2, CDA, CEACAM7, CLIC3, CLMN, CMPK2, CXCL10, CXCL11, CXCL2, DDX60, DIRAS2, DKK1, DSEL, ECM1, EDN2, EFNA1, EGLN3, ENO2, FAIM, FAM13A, GAL3ST1, GPAT3, GPR15LG, GPX8, GRHL3, GUCA2A, H2BC5, HERC5, HILPDA, HLA-G, HMOX1, HOPX, HSPA6, IFI27, IFI44, IFI44L, IFI6, IFIH1, IFIT1, IFIT2, IFIT3, IFIT5, IFITM1, IGFBP3, ISG15, KDM3A, KLF11, KRT12, KRT6B, LEMD1, LGALS1, LMTK1, LRP1, LYPD6B, MEP1B, MEX3A, MT1E, MT1G, MTTP, MUCL3, MX1, MXI1, NDRG1, NKX3-1, NMI, NYNRIN, OAS2, OAS3, OASL, P2RY2, PAG1, PALM3, PARP9, PCK1, PDZK1IP1, PFKFB3, PIM1, PMM1, PTPRR, RBP2, REN, RIGI, RNF186, RSAD2, SAMD9, SGK1, SLC11A2, SLC16A3, SLC26A3, SLC34A2, SLC5A3, SLC5A9, SLC6A8, SPTLC3, SYT7, TCN2, TMCC1, TMEM220, TMEM92, TRIM22, TSC22D3, TXNIP, UGT2B15, VEGFA, YPEL2
Column: 41598_2021_91625_MOESM2_ESM.xlsx-Table_S2-GeneName
Caption: gene lists for each of these signatures can be found in the supplement (Tables **S1**)  Supplementary Information 2

Genes (1264): A2ML1, AADAT, AARS2, ABCA12, ABCB8, ABCC6, ABCG2, ABHD16B, ABHD17A, ABLIM1, ABLIM3, ACADL, ACAP3, ACE2, ACOX2, ACP3, ACSM2B, ADAMTS15, ADAMTS19, ADAMTS2, ADAMTS3, ADAMTS9, ADAMTSL3, ADGB, ADGRF1, ADGRG6, ADGRL2, ADGRV1, ADH6, ADIRF, ADORA3, AFF2, AGAP1, AGPAT1, AGR2, AGR3, AGRN, AHNAK2, AKAP14, AKAP19, ALDH1A3, ALDH3B2, ALG14, ALOX12, ALOX12B, ALOX15B, ALPL, ALS2CL, AMN, AMOTL2, AMY1A, AMZ1, ANGPT4, ANK3, ANKRD18B, ANKRD66, ANKUB1, AOC3, AP5B1, APEX2, APOBEC2, APOBEC3A, APOBEC4, AQP4, AQP5, AREG, ARFGEF3, ARG1, ARG2, ARHGAP42, ARHGEF33, ARL14, ARMH1, ARX, ASAP2, ASB14, ASGR2, ASMTL, ASPN, ASS1, ASXL3, ATAD3A, ATOH8, ATP12A, ATP13A1, ATP13A2, ATP2B2, ATP6V0A4, ATP6V1C2, ATP7A, AXIN1, AZGP1, B3GALT5, B3GAT2, B3GNT3, B3GNT4, BAALC, BAG6, BAHD1, BCAP31, BCAR1, BCAS1, BDKRB2, BEND5, BEND7, BEST3, BFSP1, BIK, BMPR1B, BPI, BPIFA1, BPIFB4, BRD2, BSPRY, BTBD8, BTG4, C10orf67, C11orf52, C11orf68, C16orf89, C19orf33, C19orf47, C1GALT1C1, C1QL3, C1orf116, C1orf141, C1orf21, C1orf226, C1orf53, C2orf15, C3orf52, C4BPA, C5orf58, C6, C6orf132, C6orf136, C6orf47, C9orf152, CA6, CA8, CABCOCO1, CACHD1, CAMK1G, CAMK2N1, CAMP, CAND2, CAP2, CAPN13, CATSPER1, CATSPERD, CATSPERH, CAV1, CCAR2, CCDC106, CCDC110, CCDC160, CCDC181, CCDC190, CCDC71, CCDC74A, CCDC74B, CCDC80, CCDC89, CCL2, CCL24, CCL7, CCL8, CCN2, CCND1, CCNI2, CCNO, CCR10, CD24, CD300E, CD5, CD82, CDC20B, CDH26, CDK18, CDK20, CDK3, CDKN1C, CEACAM5, CEACAM6, CEBPD, CEMIP, CEP170B, CES1, CES4A, CFAP107, CFAP126, CFAP141, CFAP144, CFAP20DC, CFAP276, CFAP300, CFAP43, CFAP45, CFAP47, CFAP53, CFAP61, CFAP90, CFAP95, CFB, CGNL1, CH25H, CHAD, CHL1, CHP2, CHRDL2, CHRM3, CHRNB2, CHST15, CHST6, CHST9, CILP, CIMAP3, CIMIP1, CIMIP6, CKB, CKMT1B, CKMT2, CLCA2, CLCA4, CLCN7, CLDN10, CLDN16, CLDN18, CLDN22, CLDN3, CLEC1B, CLIC6, CMYA5, CNFN, CNGA4, CNN3, CNTD1, CNTN5, COBL, COBLL1, COL14A1, COL17A1, COL21A1, COL9A2, COLGALT2, COPG2, CORO2B, CORO6, CP, CPE, CPNE3, CRCT1, CREB3L1, CRHBP, CRISP3, CRISPLD1, CRLF1, CRMP1, CRNN, CRTAC1, CRYAB, CRYBB1, CSF1, CSK, CSPG4, CSRNP3, CST4, CT83, CTSD, CTSE, CTSF, CTSZ, CTTN, CTTNBP2, CXCL1, CXCL12, CXCL17, CXCL5, CXCL6, CYP2B6, CYP2C18, CYP2C19, CYP2C9, CYP2F1, CYP2J2, DAAM2, DAGLA, DAGLB, DARS2, DAXX, DBNDD1, DCAF16, DCDC1, DDAH1, DDC, DDI2, DDX39B, DEFA1B, DEFA3, DEPTOR, DEUP1, DGAT1, DIO2, DKK1, DLG3, DLK2, DMBT1, DMKN, DMRT3, DMRTA1, DMTN, DNAH12, DNAH6, DNAI3, DNAI4, DNAJC25-GNG10, DOLPP1, DPRX, DPT, DPY19L2, DPYSL3, DRC1, DRC5, DSC3, DUOX2, DUOXA2, DYNLRB2, E2F5, ECM1, ECRG4, EDEM2, EDNRA, EDNRB, EFHD1, EFNA1, EGFL6, EGFR, EHF, EI24, EIF2D, ELOVL1, EMC10, EME2, EMG1, ENAH, ENGASE, ENKUR, ENO4, ENTPD3, EPB41L4B, EPCAM, EPDR1, EPHA4, EPN3, ERBB4, ERCC2, ERG, ERICH5, ERLN, ESAM, ESRP1, ESRP2, ETV2, EXOC8, EXPH5, EYA1, EYA4, F13A1, F2RL2, FA2H, FADS2, FAM120A, FAM177B, FAM186B, FAM216B, FAM222A, FAM25A, FAM3D, FAM81B, FAP, FAT2, FBLN1, FBLN5, FBN1, FBN2, FBXL13, FBXL19, FBXL7, FBXO41, FBXW10B, FCSK, FDCSP, FEM1A, FER1L6, FERMT1, FERMT2, FGF14, FGF20, FGFR2, FGFR3, FHIP1A, FILIP1, FKBP1B, FLG, FLRT3, FMN1, FMO2, FMOD, FNBP1L, FNDC11, FOLH1, FOSL1, FOXA1, FOXC1, FOXN1, FOXN4, FOXP2, FOXQ1, FREM2, FRMD5, FRMD6, FSCN3, FSTL1, FUT2, FXYD3, FZD2, FZD3, FZD6, GABRB2, GABRE, GABRP, GAL3ST2, GALNT14, GALNT2, GALNT5, GAMT, GAREM1, GASK1B, GCNT3, GCNT4, GFPT2, GGT7, GHDC, GHRL, GJA1, GJB3, GJB5, GKN2, GLDC, GLIS2, GLS2, GLT8D2, GLYATL2, GMNC, GNAI1, GNAL, GNL1, GOLGA5, GPA33, GPAT4, GPD1, GPR137, GPR153, GPR21, GPR22, GPR87, GPRC5A, GPRIN2, GPX2, GPX8, GRIK1, GRINA, GRIP1, GRM5, GSR, GSTA1, GSTA3, GSTM2, GTF2A1L, GUCY2C, GULP1, GXYLT2, H1-1, H1-10, H1-2, H1-3, H1-4, H1-5, H2AC11, H2AC19, H2AC20, H2AC21, H2AC7, H2BC11, H2BC5, H3C12, H4C8, HBEGF, HDAC10, HEATR5A, HEPACAM2, HES1, HEY1, HEY2, HFE, HGH1, HHLA1, HIC2, HID1, HJV, HK3, HLA-A, HLA-C, HLA-DMA, HLA-DOA, HLA-DPA1, HLA-DPB1, HLA-DQB1, HLA-DRA, HLA-DRB1, HLF, HMGCS2, HNRNPA1L2, HOATZ, HOOK1, HPS6, HRNR, HS3ST1, HS3ST2, HSD3B7, HSPA1B, HSPA4L, HSPB8, HTN1, HTN3, HTR2B, HTRA1, HTRA3, ID1, IDUA, IER3, IFT56, IGF2, IGFBP3, IGLL5, IGSF8, IL12RB1, IL17RC, IL19, IL1R1, IL1R2, IL20RA, IL22RA1, IL2RA, IL33, IL33R, IL36B, IL36G, IL36RN, IL5RA, INO80B, INSYN2A, IQCJ-SCHIP1, IQUB, IRX3, ISL1, ITGA2, ITGA9, ITGB6, JCHAIN, JMJD7-PLA2G4B, JPH1, JPH4, KCNA10, KCNJ13, KCNK1, KCNN3, KCNQ3, KCTD11, KCTD14, KDF1, KHDRBS3, KIAA1217, KIAA1328, KIF20B, KIF21A, KIF22, KIFC2, KIR2DL3, KLF5, KLHDC9, KLHL14, KLK10, KLK11, KLK13, KMT5C, KPNA7, KPRP, KRT13, KRT15, KRT16, KRT17, KRT18, KRT19, KRT23, KRT4, KRT5, KRT6A, KRT6B, KRT7, KRT78, KRT79, KRT80, KY, LAMA3, LCA5L, LCE1F, LCE3A, LCE3D, LCE3E, LCN2, LDHAL6B, LDLRAD2, LEP, LGALS3BP, LIFR, LIMCH1, LIMS2, LMCD1, LMF2, LMNB2, LMNTD1, LMO3, LMO7, LNX1, LOX, LRATD1, LRFN4, LRIG3, LRP2BP, LRP6, LRRC18, LRRC20, LRRC4, LRRC74A, LRRIQ1, LRRN1, LRRTM2, LSP1, LST1, LTBP1, LTF, LURAP1L, LY6D, LY6G5B, LYPD2, LYPD6B, LYRM4, M1AP, MAB21L3, MAGI1, MAL, MANSC1, MANSC4, MAOA, MAP1B, MAP3K19, MAP4K1, MAP6, MAP7, MAPK10, MARS2, MARVELD2, MATCAP2, MCF2L, MCIDAS, MCM5, MCM7, MCTP2, MECOM, MED12L, MED18, MED25, MEGF8, MEIS1, MERTK, MET, MFGE8, MGAT2, MGAT3, MID1, MKX, MMGT1, MMP1, MMP10, MMP8, MORN5, MPP7, MRAP2, MRI1, MRO, MS4A8, MSH5, MSLN, MSMP, MT-CO1, MT-CYB, MT-ND1, MT-ND4L, MT-ND6, MT1E, MT2A, MT3, MTSS1, MTUS2, MUC1, MUC13, MUC15, MUC16, MUC2, MUC21, MUC22, MUC4, MUC5B, MUC6, MUC7, MUL1, MXRA7, MYADM, MYCT1, MYH10, MYO10, MYO15B, MYO1B, MYO1D, MYO5B, MYO5C, MYRIP, MZB1, NAA60, NAV3, NCCRP1, NCKAP1, NCKAP5, NCKAP5L, NCSTN, NDNF, NEBL, NEDD4, NEDD4L, NEK10, NEK3, NEU3, NEURL4, NEXMIF, NFIB, NGEF, NID2, NINL, NKX2-1, NME5, NME8, NMNAT2, NODAL, NOS1AP, NOS2, NOSTRIN, NPAS2, NPIPA7, NPNT, NR2F2, NT5DC2, NT5E, NTF4, NTMT1, NTN4, NUAK1, NUP210L, NUPR2, NXPE2, ODAD2, ODAM, OGFOD2, OLFML2B, OLFML3, OMD, OMG, OR2A1, ORMDL3, OSMR, OTUD7B, OTX1, P2RX1, P2RY2, PACRG, PADI1, PALM2AKAP2, PALMD, PAQR4, PARD3, PARVB, PASK, PAX1, PAX9, PBX2, PBXIP1, PCARE, PCDH1, PCDH7, PCLO, PCP4L1, PCSK9, PCYOX1L, PDC, PDE1A, PDE5A, PDGFA, PDLIM3, PDPN, PDXP, PDZK1IP1, PEG10, PELP1, PERP, PFN2, PGAP1, PGAP3, PGAP4, PGBD3, PGF, PHC3, PHLDB2, PHYHD1, PI3, PIERCE1, PIH1D2, PIK3R2, PIK3R3, PILRB, PIP, PITX1, PKP1, PKP3, PLA2G10, PLA2G2A, PLA2G6, PLAAT2, PLAT, PLAU, PLCB4, PLCD4, PLCH1, PLEC, PLEKHG1, PLEKHG2, PLEKHG7, PLEKHS1, PLPP1, PLSCR4, PODXL, POF1B, POFUT2, POLM, POM121, POMGNT1, POR, POSTN, POU2AF2, POU2F1, PPARGC1A, PPL, PPP1R1A, PPP1R1B, PPP1R3C, PPP1R9A, PPT2, PRB1, PRH2, PRKAA2, PROK2, PROM1, PROSER2, PRR15L, PRR18, PRR3, PRR4, PRRG3, PRRX1, PRRX2, PRSS16, PRSS23, PRSS3, PSCA, PTDSS2, PTGFR, PTN, PTPN13, PTPRD, PTPRZ1, PVR, PYCR1, PYGB, QSOX1, RAB1B, RAB25, RAB27B, RAB3IL1, RAB3IP, RAB5C, RAI14, RAI2, RALGPS2, RANBP17, RAPGEF4, RARB, RASEF, RASSF6, RASSF9, RBFA, RBMS3, RBPMS, RCE1, RENBP, REXO1, RFX1, RGL1, RGS17, RGS7BP, RGS9BP, RHCG, RHOJ, RHOV, RIIAD1, RIMS1, RNASE1, RNASE2, RNASE3, RNASE7, RNASEL, RNF150, RNF152, RNF175, RNF180, RNF183, RNF187, RNF25, RNF39, ROPN1L, ROS1, RPH3A, RPL21, RPS17, RPS26, RPS6KA4, RPTN, RRP12, RSPH1, RSPH9, RTN1, RTN2, RTP2, RUNDC3B, RXFP2, RXRB, S100A12, S100A14, S100A2, S100A7, S100P, SACK1A, SACK1B, SACK1D, SARM1, SATL1, SBSN, SCAF1, SCAMP4, SCARA3, SCEL, SCGB1A1, SCGB3A1, SCGB3A2, SCNN1G, SDC1, SDCBP2, SDR16C5, SDR42E1, SEC14L2, SELENBP1, SELENOP, SEMA3A, SEMA3F, SEMA6A, SERINC2, SERPINA3, SERPINB12, SERPINB13, SERPINB2, SERPINB3, SERPINB5, SERTAD4, SETBP1, SFN, SFTPA1, SFTPA2, SFTPB, SFTPC, SFTPD, SGCE, SGSM1, SH3BGRL2, SH3D19, SHC3, SHC4, SHISA2, SHISA6, SHOC1, SHROOM2, SIAH3, SIRPG, SIX1, SIX2, SIX3, SIX4, SKA3, SLAMF9, SLC10A3, SLC10A5, SLC12A4, SLC12A9, SLC16A14, SLC16A3, SLC16A7, SLC16A9, SLC1A1, SLC1A7, SLC22A13, SLC22A23, SLC25A23, SLC25A26, SLC25A4, SLC26A6, SLC27A3, SLC2A12, SLC35F3, SLC35H1, SLC38A10, SLC39A3, SLC40A1, SLC44A3, SLC4A4, SLC52A3, SLC5A4, SLC68A1, SLC6A14, SLC6A15, SLC75A1, SLC9A2, SLC9A9, SLCO1C1, SLCO2A1, SLCO4A1, SLITRK6, SLPI, SLX1B, SMAGP, SMIM22, SMKR1, SMOC2, SMR3B, SNTN, SORBS2, SOSTDC1, SOWAHB, SOX2, SOX21, SOX9, SPAG17, SPARCL1, SPDEF, SPDYE1, SPDYE3, SPINDOC, SPINK5, SPINK7, SPINK9, SPMIP6, SPN, SPNS1, SPNS2, SPP2, SPRR1B, SPRR2A, SPRR2D, SPRR2E, SPRR2F, SPRR2G, SPRR3, SPTLC3, SPTSSB, SRGAP1, SRPX, SRRM4, ST6GALNAC1, STAB1, STAG3, STAR, STATH, STEAP1, STEAP3, STEAP4, STING1, STOX1, STOX2, STX19, STXBP6, SULF1, SULT2B1, SYBU, SYCP3, SYN1, SYNPO2, SYT6, SYTL2, SYTL5, TACSTD2, TAF6L, TAP1, TAP2, TAPBP, TAS2R30, TBC1D10C, TCIM, TDRD6, TEAD1, TET1, TEX26, TEX264, TFAP2A, TFAP2C, TFF1, TFF2, TFF3, TGFB2, TGM3, THBD, THRB, TJP1, TLCD3A, TLDC2, TLL1, TM4SF1, TMC5, TMCO5A, TMCO6, TMED1, TMEM102, TMEM129, TMEM139, TMEM150B, TMEM175, TMEM185A, TMEM232, TMEM25, TMEM39B, TMEM54, TMEM74B, TMPRSS11A, TMPRSS11B, TMPRSS11D, TMPRSS11E, TMPRSS2, TMPRSS4, TMT1B, TNC, TNFSF11, TNFSF13, TNNC1, TNS4, TNXB, TOX3, TP53I13, TP53TG3D, TP63, TPST1, TRIM17, TRIM2, TRIM26, TRIM27, TRIM29, TRIM6-TRIM34, TRMT2B, TRMT61A, TRPV2, TSACC, TSHR, TSHZ2, TSPAN1, TSPAN16, TSPAN6, TSPAN8, TTC22, TTC29, TTC39A, TTC9, TTN, TUBA8, TUSC3, U2AF2, UBD, UBXN11, UCHL1, UGT1A7, UGT2A2, UNC5B, UPK1B, UPK3B, USP44, USP51, UTS2, VANGL2, VARS1, VASH1, VASP, VEPH1, VGLL1, VPS18, VPS52, VPS9D1, VTCN1, VTN, VWA1, VWA3B, VWA7, WASF2, WASF3, WDR38, WFDC2, WFDC3, WHR1, WNK3, WNT4, WWC1, XKRX, YAP1, YARS2, ZBBX, ZFHX3, ZMYND15, ZNF135, ZNF224, ZNF335, ZNF454, ZNF462, ZNF467, ZNF474, ZNF479, ZNF507, ZNF608, ZNF703, ZNF707, ZNF750, ZNF799, ZNF827
Column: 41598_2021_91625_MOESM2_ESM.xlsx-Table_S3-GeneName
Caption: gene lists for each of these signatures can be found in the supplement (Tables **S1**)  Supplementary Information 2

Paper: PMC8192542
